Paper: PMC4008525
Source: Rummagene, which extracts columns of genes from supplementary tables. Genes are given as human symbols even where the study used another organism, and not in the table's order.

Column: pone.0096228.pdf-0-Confirmed_Targets
Genes (9): ABCB1 PRKCD PTEN RUNX3 MET E2F3 SLC2A3 BCL2L11 MSH2
